Paper: PMC5570502
Gene lists read by software from the paper's tables and supplementary files (Rummagene). Names were converted to human gene symbols, whatever the organism studied; row order is not kept.

Column: pgen.1006866.s003.docx-0-Candidate_gene_at_locus
Caption: cancer in Chinese (EXOC1 and GSDMB), no association was seen in the current study (**S3 Table**)  GWAS findings at loci previously reported to be associated with cervical cancer.Candidate genes are as reported in original reference.(DOCX)  Click here for additional data file
Genes (27): IL10RA DUT OAS3 DMC1 EXO1 TAP2 CYBA CD83 ERAP1 TP53 TNF FANCA GTF2H4 EXOC1 HLA-DRB1 IFNG IL12RB2 IRF3 IL12RB1 TERT XRCC1 PSMB8 TLR2 IL12B GSDMB SULF1 MICA
